Paper: PMC4411297
Source: Rummagene, which extracts columns of genes from supplementary tables. Genes are given as human symbols even where the study used another organism, and not in the table's order.

Column: ncomms7881.nxml--Gene
Caption: the 33 sites were identified in MEPs, 3 in macrophages and 12 in both (**Table 1**)  Candidate sites experimentally examined for validation of C>U RNA editing*AP2A1APPASCC2C1QACASTCCDC109BEVI2BFAM89BGLTSCR2GPR160HLA-DMAICAM3||ITGB2LGALS9LRP10NBNPABPC4PCGF3PPA2PRPF40ARGS10RNH1SDHBSIN3ASETX||SUPT6HTMEM109TMEM131TMEM179BTRAPPC11UBE2J1VIMXPO1
Genes (31): C1QA, EVI2B, TRAPPC11, LGALS9, PCGF3, MCUB, NBN, ITGB2, CAST, AP2A1, ASCC2, NOP53, UBE2J1, SIN3A, RGS10, GPR160, FAM89B, VIM, SDHB, RNH1, PRPF40A, PPA2, LRP10, SUPT6H, PABPC4, APP, TMEM131, HLA-DMA, XPO1, TMEM109, TMEM179B

Column: ncomms7881-s2.xls-Hypoxia_treatment-GeneName
Caption: Supplementary Data 1Characteristics of sites identified as differentially RNA-edited under hypoxia or M1 macrophage polarization in analyses of RNA sequencing data
Genes (706): METTL9, S100PBP, PPP4R3B, PPP1R2, WAC, LCP1, KPNA1, DIAPH1, FBXO33, FAM3C, TARDBP, SBNO2, FUS, PTPRE, SMARCA2, PSMC4, BIRC6, TANK, KDM2A, RAB1A, RBM25, PRKCH, CUL3, UBA3, SEPTIN9, HUWE1, KLHL6, ZC3H6, KAT6A, VHL, UBE2D2, RAB8B, PABPC1, YWHAG, GLRX, WASF2, GRK3, WDR26, CDC14A, DNAJB6, ANKRD12, EVL, RTN4, GPBP1, STAU2, IRAG2, SEPTIN6, ADAM10, TMEM59, SRP54, MID1IP1, KMT2E, RORA, HLA-DMA, WDR73, PPP4R3A, PSME1, CD53, ERGIC3, DOCK11, SIAH2, SLC2A3, TLR2, RSRC2, CCNI, RNF114, LCP2, TCF7, PPM1B, STK17A, CTNNB1, PAICS, FOSL2, SETD2, DBNL, GOLGA8A, RERE, ICAM3, PIK3R5, AKNA, ARPC2, TBL1XR1, TGOLN2, MDM2, DOCK2, SNX20, MKRN1, RAB7A, GBP2, MAP4K4, TUT4, LRP10, MAPK14, PAN3, CD46, RHOG, CPSF6, AMPD3, GM2A, EGLN1, ZYX, KLC1, CHD1, ZNF292, STK24, PAG1, RUNX1, USP15, LYST, FOXP1, PLAC8, XPO6, AKAP9, CD69, PBX3, HPS1, TRAT1, MGA, WASHC2C, IL6ST, DCP2, PABPC4, FAM184B, TMEM165, SQSTM1, ETV6, BRWD1, TPP2, SLC25A3, ITPKB, ZNF267, DHX9, CHURC1, PTP4A2, MTMR4, PHIP, PSMA7, SLC38A1, EIF3A, RASSF3, LUC7L3, HDAC5, LGALS3, NFXL1, APOL6, CAPZA1, DOCK8, NEK7, MARCHF6, ACAP1, CD247, DCAF16, AZIN1, SKAP1, IREB2, ANXA11, BCL2, TMBIM4, ZNF638, SPAG9, MATR3, ZCCHC7, PPP6C, ARIH1, LAPTM5, FAM89B, TNRC6A, GNA13, SIK3, RALGDS, SP140L, THEMIS, ATP5MC2, STK38, ZRANB2, ESYT2, GMFG, KLHDC10, ARF1, C6orf62, POLR2B, SH3BP2, MYH9, MOB1A, MCTS1, MAML2, CD83, PPP3CC, PPP1CC, SKP1, PLSCR1, HCLS1, TRAF3, LTA4H, IRF9, CBX3, CBX7, ZNRF2, LYZ, ANAPC16, SPG11, BTAF1, PHC3, ZDHHC20, KYNU, PPWD1, EML4, CELF2, KCMF1, ZMYM2, CBFA2T2, CMPK1, ALOX5, ZNF655, ZEB2, MORC3, FOXN3, WDR82, APP, ASCC2, CYBA, P2RX7, PARP12, HELZ, HLA-E, CD6, CDK17, NSD3, PAFAH1B1, NUP43, U2SURP, USP34, HOOK3, LAMP2, STAT3, WIPF1, CXorf38, RAPGEF1, RICTOR, MBNL1, EIF2AK2, CRLF3, PNRC1, FUBP1, RESF1, RPS3A, CPNE1, IDH2, TOMM20, RHOA, TFRC, RGCC, PRMT2, FGL2, TRAF1, STK4, TRAPPC11, GLS, RASA1, MFN1, JAML, TAF15, LARP4B, KMT2A, OAS3, PCGF3, RNF149, SOS1, CLEC7A, PPP1R18, ATG12, POLR1H, YY1AP1, ACTG1, PIK3IP1, FCGRT, HYCC2, ABI1, HIF1A, GNB4, DDX3Y, N4BP2L2, SOD2, SGTB, ST8SIA4, ITM2B, MPRIP, KMT2C, UBR5, WASHC4, SUPT6H, SDHA, SMCHD1, UBXN4, NFE2L2, F11R, MARK3, TRABD2A, FRYL, ZNF506, TMEM176B, LUC7L, DPYSL2, SETD5, LRRC8C, SYK, ERO1A, NOTCH1, CASP10, HERPUD1, UBE2R2, REL, RAB24, CSTB, EPS15, TIMP1, PLCL2, CAB39, FYN, C11orf58, HNRNPA3, RBM39, EVI2B, AP2A1, NUP98, EXOC7, SPOCK2, ZNF160, ITGA5, TAP1, FMNL1, MYO1G, GOLGA8B, A2M, CSGALNACT2, SERINC3, ELOVL5, ITGAX, SEC16A, IKZF3, SAR1A, RNH1, RGS10, RAB5A, SLC35E2B, ANXA6, ADD3, HERC4, NUCKS1, DENND4A, USP33, TAB2, AZI2, PTPRC, KPNB1, DNTTIP1, GID8, PRPF40A, CTDSPL2, TMEM63A, USP3, MIER1, PGK1, HINT1, ZEB1, NDUFV2, TCEA1, ZFAND3, TNIP1, SSH2, TRAM1, NEMF, APOL3, HIVEP2, PDCD6IP, RPS11, AGTPBP1, CHD3, ITGB2, CYLD, PTPN6, NUP214, ARID4B, MCUB, CHORDC1, POLK, SLC38A2, MAN2B1, MYO1F, TRIP12, IQGAP1, IFNGR2, DEK, SH2D1A, AOAH, TYROBP, PSAP, NCOR1, SDHB, RPS6KA3, PRRC2C, PCNX1, PTPRJ, BIRC3, HBP1, TNFAIP8, WDR33, ATP5F1B, HNRNPD, NOTCH2, PSMB10, KDM3A, ZNF644, SAFB2, SERBP1, FLNA, PUM2, LPCAT1, SF3A1, TMEM131L, MALT1, LY9, RPS6KA1, TAF11, XPO1, SF3B6, PPP2R2D, RANBP9, ARMCX3, LRCH3, INPP4A, EMB, CTSB, CFLAR, MRPS6, BLVRB, GPX4, MAP3K1, MBD5, MON2, PILRA, MANBA, STK17B, PPP3R1, C1orf52, PDE3B, RAPGEF6, DCTN1, SEC61A1, RBSN, WTAP, DYRK1A, ZC3H12D, GGA2, TMF1, EHBP1L1, SLC4A7, ATG4C, HNRNPC, GPCPD1, ZC3HAV1, GRHPR, AKT3, RACK1, PPP1CB, TRA2A, HNRNPA2B1, IFNGR1, GOLPH3, STK10, NAP1L4, ANKRD11, IKBKB, AKAP13, CLK1, STAT4, ELF1, RASA2, MINK1, WSB1, PDCD4, LIMD1, BACH2, UBE2D3, CLINT1, RASSF1, ZBTB25, ASAH1, LITAF, CERK, ITGAL, CDC42SE2, RPS4Y1, PRKACB, CD44, FLI1, TUBB, HPCAL1, RHOH, PARP4, SRP9, RBM14-RBM4, MED13, ALDOA, UTY, ATM, GRB2, CD4, JMJD1C, MOB3A, ANKRD10, LRRC25, ARPP19, ZNF397, CCPG1, CYTH1, MTCH1, MARCHF7, CWF19L1, ARID2, BLTP1, TMEM131, COPA, NKTR, NPIPB5, PTPN22, UBAC2, GPR160, SLC23A2, SMG7, RPS29, MPHOSPH8, TMEM123, PLEKHA2, AVL9, SIN3A, DDX17, SCAF8, AMD1, NBN, UPP1, SMG5, TENT2, ZNF652, UBE3C, CCAR1, MGAT1, HERC3, ANPEP, ZBTB20, SURF4, NBPF8, RBM3, MLEC, ALG13, LGALS1, ADNP, MYCBP2, SDE2, NOP58, CSDE1, KANSL1, PCGF5, SENP6, RBMS1, CYFIP2, CASP8, LRRFIP1, GSTO1, TCTA, SOCS3, PICALM, CNOT2, KDM7A, SFI1, VIM, CD164, PARP9, TMPO, RAB12, GPBP1L1, SERPINA1, SON, RAB8A, IFI30, NFKB1, ODF2L, CBLB, QKI, PTTG1IP, RBPJ, FNBP1, RSF1, GSTP1, LGALS9, APBB1IP, MORF4L1, ARHGDIB, RBM26, HP1BP3, TMEM109, HSPA5, FBXO11, PDE7A, HAPSTR1, FCGR3A, SETX, CLN8, CD47, LAMTOR4, RAP2C, DMTF1, ARL6IP4, RNF19A, TBC1D2B, BACH1, NPAT, PIKFYVE, HM13, PPP2R2A, RIC1, SCAF11, RPL13, ZBTB1, TSPAN14, ACTB, ATXN1, NUFIP2, UBE2B, ADAM28, ZFC3H1, PNISR, PCM1, AFF1, PIP4K2A, JAK1, CNPPD1, TNFRSF1B, SMAP2, CLEC2D, PI4KA, PAPOLA, TRIM22, HLA-DPB1, ZNF106, OGFRL1, LBH, RAP1A, PREX1, UGCG, MDM4, LEF1, CHD2, ITGB1, MAP3K2, MEF2A, MACROH2A1, PTEN, MAPK1IP1L, CAST, PPP2R5C, NADK, EIF2S3, CLEC2B, CNOT6L, PDXDC1, RBL2, NAP1L1, IFNAR2, UBQLN1, UBE2J1, TOP2B, TMEM167B, UBE2E1, RNF145, VCAN, WAS, OGA, RBM5, RC3H2, DDX6, H2AC20, WNK1, TRA2B, RAP1B, EIF3E, SP3, MS4A7, PLEK, SAMSN1, VSIR, PSIP1, MBP, YTHDC1, RASA3, PTBP3, MED13L, GLG1, NOP53, RB1CC1, ANKRD44, PSTPIP2, PSD4, IST1, STX12, ANKRD17

Column: ncomms7881-s2.xls-Macrophage_polarization-GeneName
Caption: Supplementary Data 1Characteristics of sites identified as differentially RNA-edited under hypoxia or M1 macrophage polarization in analyses of RNA sequencing data
Genes (131): GSK3A, UPP1, MKRN1, CXCL8, RPS16, CDIPT, SDHB, LGALS9, FMNL1, SELENON, COPZ1, WAC, RAC1, RPL7A, WDR1, FOSL2, CCNI, YWHAG, SPN, PPA2, RALGDS, TMEM9B, RNH1, SCD, TMEM179B, PSMB3, ICAM3, GM2A, MGST3, RGCC, ASAH1, ITGB2, RAB8A, VSIR, RHOA, ATP5MC2, UBE2J1, MMP9, TSPAN14, TNFRSF1B, LAPTM5, NBN, HLA-B, FN1, EVI2B, RPS11, LPCAT1, LRRC25, PAPOLA, PTPN6, SRRM2, RPS14, HLA-DOA, SCP2, PPDPF, TMEM248, IDH2, RGS10, HSD17B12, SERPINA1, PSMB10, TOMM20, RPL13, FKBP8, ELF1, LGALS1, CXCR4, CYP27A1, OGFRL1, MMP14, ACTB, ZYX, TGOLN2, DDOST, CD4, NOP53, MYO1G, ENO1, CAST, ALDOA, UCP2, SLC1A5, CD1B, CTSB, ANXA11, GSTP1, CSTB, GET3, GAA, ERO1A, SPCS3, EMP1, ANPEP, PCGF3, TALDO1, APP, C1QA, RRAS, ARF1, HPS1, STIP1, LONP1, CCPG1, HSPA5, CSF1, TOMM7, CTSS, PABPC4, TUBB, ERAP1, PNMA1, CCT5, MAN2B1, SLC37A2, GID8, STK24, MESD, BLVRB, CMTM3, FLNA, GBP2, TMEM176A, ATN1, PSMA7, TGFBR2, CHP1, ITGAX, CYFIP1, ATP5PD, GUK1, EIF2B1
